Paper: PMC10213871 (part 1 of 2)
Gene lists read by software from the paper's tables and supplementary files (Rummagene). Names were converted to human gene symbols, whatever the organism studied; row order is not kept.

Column: mmc6.xlsx-Table_S5-Table_S5_Cell_phenotype_gene_signatures_related_to_Figure_3_4_6_and_Figure_S3
Caption: function of the Seurat package. The list of functional phenotype genes were shown in **Table S5**  Table S5. Cell phenotype gene signatures, related to Figures 3, 4, 6, and S3
Genes (31): AHNAK, C16orf54, CD83, CSRNP1, CXCL3, CXCL8, DLK1, DUSP2, GADD45B, H2AC6, HEXIM1, HMGCS1, HSPA1B, ID2, KLF2, KLF4, MPO, NEU1, NINJ1, PRTN3, RGCC, RGS1, RGS2, RHOB, S100A10, SERTAD1, SKIL, TIPARP, TMEM67, TNFRSF12A, ZFAND2A

Column: mmc6.xlsx-Table_S5-Unnamed_1
Caption: function of the Seurat package. The list of functional phenotype genes were shown in **Table S5**  Table S5. Cell phenotype gene signatures, related to Figures 3, 4, 6, and S3
Genes (93): AARS1, ALDH1B1, ANGPT1, ANGPT2, ASF1B, BEX1, BOD1, CACNA2D3, CCDC71, CCNA2, CD33, CD69, CDC6, CDCA5, CDK1, CIDEB, CRPPA, CXCL8, DCAF12, DDIT3, DDIT4, DLK1, DNAJB9, DNMT3B, DSCC1, DTL, DUSP10, DUSP2, EEF2KMT, FADD, FAR2, FLI1, FNTB, FOXJ1, FYB1, GATD3, GOLM1, HBG2, HILPDA, HMGCS1, HOXB4, HPDL, HPGD, IGF2BP1, IGF2BP3, IGFBP2, INSIG1, KCNK6, LDLR, LIN28B, MACROH2A2, MCM10, MDK, MEIS2, MIPEP, MIX23, MT1X, MTERF3, NEFH, NIF3L1, NINJ2, NLK, NR2C2AP, OBI1, PAQR4, PECAM1, PHF23, PHGDH, PINLYP, PPM1H, PRAF2, PRSS21, RFC3, RGS18, RGS2, RMI2, RNF146, RRM2, S100A11, SGO1, SLA, SLA2, SLC35B4, SPC25, STXBP6, SUSD3, TIE1, TIPE2, TMEM177, TNFSF10, TRIP13, TUBB6, UBE2C

Column: mmc6.xlsx-Table_S5-Unnamed_5
Caption: function of the Seurat package. The list of functional phenotype genes were shown in **Table S5**  Table S5. Cell phenotype gene signatures, related to Figures 3, 4, 6, and S3
Genes (7): CD40, CD80, CD83, CD86, DCX, RELB, TAP1

Column: mmc6.xlsx-Table_S5-Unnamed_7
Caption: function of the Seurat package. The list of functional phenotype genes were shown in **Table S5**  Table S5. Cell phenotype gene signatures, related to Figures 3, 4, 6, and S3
Genes (11): CCL4, CD44, CTSW, DUSP2, GZMA, GZMK, HLA-DRA, IFNG, KLRB1, KLRD1, PRF1

Column: mmc6.xlsx-Table_S5-Unnamed_8
Caption: function of the Seurat package. The list of functional phenotype genes were shown in **Table S5**  Table S5. Cell phenotype gene signatures, related to Figures 3, 4, 6, and S3
Genes (5): CTLA4, HAVCR2, LAG3, PDCD1, TIGIT

Column: mmc6.xlsx-Table_S5-Unnamed_9
Caption: function of the Seurat package. The list of functional phenotype genes were shown in **Table S5**  Table S5. Cell phenotype gene signatures, related to Figures 3, 4, 6, and S3
Genes (21): AURKA, BUB1, CCNB1, CCND1, CCNE1, E2F1, FEN1, FOXM1, HMGB2, MCM2, MCM3, MCM4, MCM5, MCM6, MKI67, MYBL2, PCNA, PLK1, TOP2A, TYMS, ZWINT

Column: mmc5.xlsx-Table_S4-Table_S4_Top_300_significant_marker_genes_of_erythroid_cells_and_other_immunocytes_related_to_Figure_2_Figure_S2_3_5
Caption: DEG compared with all the other cell types according to the order of avg_log2FC (**Table S4**)  Table S4. Top 300 significant marker genes of erythroid cells and other immunocytes, related to Figures 2, S2, S3, and S5
Genes (295): ABCB10, ABCB6, ACHE, ACKR1, ACSL6, ADD2, ADIPOR1, AHSP, AK1, ALAD, ALAS2, ALYREF, ANK1, ANKLE1, ANKRD9, ANP32B, AP2A1, ARL4A, ASPM, ATP1B2, ATP5IF1, BCL2L1, BIRC5, BLVRB, BMP2K, BNIP3L, BOLA3, BPGM, BSG, C1QBP, C21orf58, C9orf40, CA1, CA2, CAT, CCNA2, CCNB1, CCNB2, CCNDBP1, CD36, CDC20, CDC27, CDK1, CDKN3, CDT1, CENPE, CENPF, CENPM, CENPU, CENPW, CHPT1, CISD2, CKS2, CLSPN, CMAS, CNRIP1, CPOX, CR1L, CTSE, DCAF11, DCAF12, DHFR, DHRS13, DLGAP5, DMTN, DNAJA4, DNAJC9, DPM2, DUT, E2F2, E2F4, EIF1AY, EIF2AK1, EIF5A, EPB42, EPOR, ERFE, ERMAP, FAM117A, FAM178B, FAXDC2, FBXO7, FECH, FEN1, FHDC1, FKBP8, FN3K, GATA1, GCLC, GCLM, GFI1B, GFUS, GINS2, GLRX5, GMPR, GSPT1, GYPA, GYPB, GYPC, GYPE, H1-0, H1-2, H1-3, H1-4, H1-5, H2AC11, H2AC13, H2AC14, H2AC16, H2AZ1, H3C2, H3C3, H3C4, H4C3, HAGH, HBA1, HBA2, HBB, HBD, HBG1, HBG2, HBM, HBQ1, HBZ, HDGF, HEBP1, HECTD4, HEMGN, HES6, HJURP, HK1, HMBS, HMGA1, HMGB1, HMGB2, HMGN2, HMMR, HNRNPAB, HTRA2, ICAM4, IDH2, IFI27, IFIT1B, IL40, KCNH2, KEL, KIF22, KLF1, KLF3, LDHB, LXN, LYL1, MAP2K3, MAZ, MBOAT2, MCM2, MCM3, MCM4, MCM5, MCM7, METAP2, MFSD2B, MGST3, MIMS2, MINPP1, MKI67, MKRN1, MOB1B, MPP1, MRPL37, MXI1, MYBL2, MYC, MYL4, NARF, NCOA4, NFE2, NFIA, NME1, NME4, NPRL3, NSD2, NUDT1, NUDT4, NUSAP1, OAT, OSBP2, PA2G4, PCLAF, PCNA, PHOSPHO1, PIGQ, PIM1, PITHD1, PKLR, PKMYT1, PLK1, PNP, PPME1, PRC1, PRDX2, PRG2, PRKAR2B, PRSS57, PTTG1, RAD23A, RAN, RANBP1, RANBP10, RBM38, RBX1, REXO2, RFESD, RHAG, RHCE, RHD, RILP, RIOK3, RIPOR3, RPA3, RPIA, RRM1, RRM2, RSAD2, SELENBP1, SLC14A1, SLC1A5, SLC25A37, SLC25A39, SLC29A1, SLC2A1, SLC38A5, SLC39A3, SLC43A3, SLC4A1, SLC7A5, SMC2, SMC4, SMIM1, SMIM5, SMOX, SNCA, SNRPD1, SOX6, SPECC1, SPTA1, SPTB, SRI, ST6GALNAC4, STOM, STRADB, SYNGR1, TAL1, TALDO1, TANGO2, TENT5C, TESC, TFDP1, TFR2, TFRC, TK1, TLCD4, TMCC2, TMEM14B, TMEM14C, TMOD1, TMPO, TOP1, TOP2A, TPGS2, TPX2, TRAK2, TRIM10, TRIM58, TSPO2, TUBA1B, TUBA1C, TUBB, TUBB4B, TUBG1, TYMS, UBAC1, UBB, UBE2C, UBE2S, UBE2T, UROD, UROS, USP15, XK, XPO7, YBX1, YBX3, YPEL4, ZWINT

Column: mmc5.xlsx-Table_S4-Unnamed_1
Genes (291): ACTB, ACTG1, ADISSP, ADSL, AHCY, ALDOA, ALYREF, ANP32A, APEX1, APOC1, APOE, APRT, ARHGDIB, ARL6IP4, ATP5F1A, ATP5F1B, ATP5F1C, ATP5F1D, ATP5IF1, ATP5MC1, ATP5MC2, ATP5MC3, ATP5MF, ATP5MJ, ATP5MK, ATP5PB, ATP5PF, ATP5PO, BANF1, BTF3, C1QBP, CANX, CAST, CCT2, CCT3, CCT4, CCT5, CCT6A, CCT7, CCT8, CD82, CDK4, CDK6, CDT1, CFL1, CHCHD2, CLIC1, CLNS1A, CNRIP1, COX4I1, COX5A, COX5B, COX6A1, COX6C, COX7A2, COX7C, COXFA4, CPVL, CUTA, CYC1, DNPH1, DUT, EDF1, EEF1A1, EEF1B2, EEF1G, EEF2, EIF3A, EIF3E, EIF3F, EIF3I, EIF3K, EIF3L, EIF3M, EIF4A1, EIF4B, EIF5A, ENO1, ERH, ESD, FABP5, FAM178B, FAU, FBL, FKBP1A, FKBP4, FUS, GADD45GIP1, GAPDH, GDI2, GLRX, GPI, GSTP1, GTF3A, H2AZ1, H4C3, HINT1, HMGA1, HMGB1, HMGN1, HMGN2, HNRNPA1, HNRNPA2B1, HNRNPAB, HNRNPC, HNRNPD, HNRNPDL, HNRNPF, HNRNPU, HPRT1, HSP90AA1, HSP90AB1, HSP90B1, HSPA8, HSPD1, HSPE1, ILF2, IMPDH2, KCNH2, KHDRBS1, LAGE3, LDHA, LDHB, LGALS9, LRPPRC, LY6E, MCM3, MCM5, MCM7, MDH2, MICOS10, MIF, MPST, MRPL11, MRPL12, MRPL20, MRPL3, MRPL37, MRPL4, MRPL51, MRPL52, MRPS21, MRPS24, MRPS34, MYC, MZT2A, MZT2B, NAA38, NACA, NASP, NDUFAB1, NDUFAF8, NDUFB11, NDUFB6, NDUFB9, NDUFS5, NDUFS6, NDUFV1, NHP2, NME1, NME2, NME4, NMU, NOLC1, NONO, NOP10, NOP53, NOP58, NPM1, NUCLEOLIN, NUDC, NUTF2, OSTC, P4HB, PAICS, PARK7, PARP1, PARVB, PCLAF, PDCD4, PEBP1, PFDN5, PFN1, PGAM1, PGD, PHB1, PHB2, PKLR, PNN, POLR2E, POLR2L, PPA1, PPDPF, PPIA, PPIB, PPIH, PPM1G, PPP1R14B, PRDX1, PRDX3, PRELID1, PRKDC, PRMT1, PRSS57, PSMA2, PSMB1, PTMA, RACK1, RAN, RANBP1, RBBP4, RBM3, RNH1, RPA3, RSL1D1, RTRAF, RUVBL2, S100A4, S100A6, SELENOH, SERBP1, SERF2, SET, SF3B2, SF3B5, SFPQ, SIVA1, SLC25A3, SLC25A5, SLC25A6, SLC39A3, SLC43A3, SLIRP, SMARCC1, SNRPA, SNRPB, SNRPC, SNRPD1, SNRPD2, SNRPD3, SNRPE, SNRPF, SNRPG, SNU13, SRI, SRM, SRP14, SRSF7, SRSF9, SSB, SSBP1, SSRP1, STMN1, STOML2, SUB1, SUMO2, SUPT16H, SYNGR1, TAGLN2, THOC3, TIMM13, TKT, TMA7, TMEM141, TMEM14B, TMEM14C, TMEM258, TMSB10, TOMM22, TOMM40, TOMM5, TOMM6, TOMM7, TPI1, TRAP1, TRIM28, TRMT112, TSPO, TUBB, TUFM, TXN, TXN2, TYMS, UQCRC1, UQCRH, UQCRQ, XRCC5, XRCC6, YBX1, YWHAB, ZFP36L2

Column: mmc5.xlsx-Table_S4-Unnamed_2
Genes (292): ABHD17A, ACAP1, ADAM8, ADGRE5, AKNA, ALOX5AP, ANKRD44, ANXA1, ANXA6, AOAH, APMAP, APOBEC3G, ARAP2, AREG, ARHGAP30, ARHGAP45, ARHGAP9, ARHGDIB, ARHGEF1, ARHGEF3, ARL4C, ARL6IP5, ARPC5L, ATM, B2M, BCL11B, BIN2, BTG1, BTN3A2, CALM1, CAMK4, CBLB, CCDC88C, CCL3, CCL4, CCL4L2, CCL5, CCND3, CCNH, CD160, CD2, CD247, CD27, CD3D, CD3E, CD3G, CD44, CD48, CD5, CD52, CD53, CD6, CD69, CD7, CD8A, CD8B, CD96, CDC42SE1, CDK17, CDKN1B, CELF2, CHST12, CLEC2B, CLIC3, CMC1, CORO1A, CRIP1, CST7, CTSW, CX3CR1, CXCR4, CXCR6, CYFIP2, CYTIP, DDIT4, DEF6, DENND2D, DGKZ, DNAJB1, DOK2, DUSP1, DUSP2, EFHD2, EMB, EOMES, ERN1, ETS1, EVL, FCMR, FCRL6, FGFBP2, FLT3LG, FMNL1, FOSL2, FYB1, FYN, GATA3, GBP2, GBP5, GIMAP1, GIMAP4, GIMAP5, GIMAP7, GNG2, GNLY, GPR174, GPR65, GPRIN3, GPSM3, GZMA, GZMB, GZMH, GZMK, GZMM, HCST, HLA-A, HLA-B, HLA-C, HLA-E, HLA-F, HOPX, HSPA1B, HSPA6, ICAM3, ID2, IDS, IFITM1, IFNG, IKZF1, IKZF3, IL16, IL2RB, IL2RG, IL32, IL7R, IPCEF1, IRF1, ITGA4, ITGAL, ITGB2, ITGB7, ITK, ITM2A, JAK1, JAK3, JUNB, KLRB1, KLRC1, KLRC2, KLRD1, KLRF1, KLRG1, KLRK1, LAT, LBH, LCK, LCP1, LCP2, LEPROTL1, LNPEP, LPXN, LSP1, LTB, MAP3K8, MATK, MBNL1, MBP, METRNL, MSN, MYBL1, MYH9, MYL12A, MYO1G, NCOR2, NCR3, NFATC2, NFKBIA, NHERF1, NKG7, NR4A2, PARP8, PAXX, PDCD4, PDE7A, PIK3IP1, PIK3R1, PIM2, PIP4K2A, PITPNC1, PLAAT4, PNRC1, PPP1R18, PPP2R5C, PRDM1, PREX1, PRF1, PRKCH, PSMB9, PTGDR, PTGER4, PTPN22, PTPN4, PTPN7, PTPRC, PTPRCAP, PYHIN1, RAB8B, RAC2, RAP1B, RASA2, RASA3, RASAL3, RASGRP1, RASSF5, RBL2, REL, RESF1, RGS1, RHOF, RHOH, RNF125, RNF213, RORA, RUNX3, S100A4, S1PR5, SAMD3, SARAF, SASH3, SATB1, SCML4, SELPLG, SEMA4D, SEPTIN1, SEPTIN6, SH2D1A, SH2D1B, SH2D2A, SIGIRR, SKAP1, SLA, SLC2A3, SLC38A1, SLFN5, SOCS1, SPN, SPOCK2, SPON2, SRGN, SRSF7, STAT4, STK10, STK17A, STK17B, STK4, SUN2, SYNE1, SYNE2, SYNRG, SYTL1, SYTL3, TAGAP, TAP1, TBC1D10C, TBX21, TC2N, TCF7, TENT5C, TGFB1, THEMIS, TIGIT, TLE5, TMC8, TMSB4X, TNF, TNFAIP3, TNIK, TOX, TRAF3IP3, TSC22D3, TSEN54, TSPYL2, TUBA4A, TXK, TXNIP, VPS37B, WIPF1, XCL1, XCL2, ZAP70, ZFP36L2, ZNF331

Column: mmc5.xlsx-Table_S4-Unnamed_3
Genes (293): ABHD5, ACSL1, ADA2, ADGRE2, AGTRAP, AHNAK, AIF1, ALDOA, ALOX5, ANXA1, ANXA2, ANXA5, AP1S2, APOBEC3A, ARAP1, ARPC1B, ARPC3, ARPC5, ARRB2, ASAH1, ATG16L2, ATP5F1E, ATP6V0C, ATP6V0D1, ATP6V1B2, BACH1, BCL2A1, BEST1, BID, BLVRA, BRI3, BST1, C19orf38, C1orf162, C5AR1, C9orf72, CALHM6, CAPG, CARD16, CASP1, CCL3L1, CD14, CD300E, CD302, CD44, CD48, CD68, CD83, CD86, CDA, CDKN1C, CEBPB, CEBPD, CFD, CFP, CIMAP1B, CLEC12A, CLEC4A, CLEC4E, CLEC7A, CNPY3, CORO1A, COTL1, CPPED1, CRIP1, CSF1R, CSF3R, CST3, CSTA, CTSH, CTSS, CXCL2, CXCL3, CXCL8, CYBA, CYBB, DMXL2, DOK2, DUSP1, DUSP6, EFHD2, EHBP1L1, EMILIN2, EMP3, EREG, EVI2B, FCER1G, FCGR1A, FCGR2A, FCGR3A, FCN1, FGD2, FGL2, FGR, FKBP5, FPR1, FTH1, FTL, FXYD5, FYB1, G0S2, GABARAP, GCA, GLIPR1, GLIPR2, GLRX, GMFG, GNAI2, GPBAR1, GPSM3, GRB2, GRN, HACD4, HBEGF, HCK, HCLS1, HK3, HMOX1, HRH2, HSPA1A, HSPA1B, HSPA6, IER3, IER5, IFI30, IFITM2, IFITM3, IFNGR2, IGSF6, IL17RA, IL1B, IL1RN, IRAK3, ITGAX, ITGB2, JAML, JDP2, KCTD12, KLF4, LAMTOR4, LAPTM5, LCP1, LGALS1, LGALS2, LGALS3, LGALS9, LILRA1, LILRA2, LILRA5, LILRB1, LILRB2, LILRB3, LRRC25, LRRFIP1, LRRK2, LSP1, LST1, LTA4H, LY86, LYN, LYST, LYZ, MAFB, MCEMP1, MEFV, MEGF9, METRNL, MGAT1, MNDA, MPEG1, MS4A6A, MS4A7, MX2, MXD1, MYD88, MYO1F, MYO1G, NAAA, NAGK, NAIP, NAMPT, NBPF26, NCF1, NCF2, NFKBIA, NFKBIZ, NLRP3, NOTCH2, NPC2, NRGN, NUDT16, NUP214, OAZ1, OGFRL1, PAK1, PAPSS2, PARVG, PFDN5, PILRA, PKM, PLAUR, PLBD1, PLEK, PLXDC2, POU2F2, PPIF, PRAM1, PRELID1, PRKCD, PSAP, PTPN18, PTPN6, PTPRE, PYCARD, RAB24, RAB31, RBP7, RETN, RGS19, RGS2, RHOG, RILPL2, RIN3, RNASEK, RNASET2, RNF130, RNF144B, RNF149, RNH1, S100A10, S100A11, S100A4, S100A6, S100A8, S100A9, SAMHD1, SAMSN1, SAP30, SAT1, SCIMP, SECTM1, SERP1, SERPINB1, SH3BGRL3, SH3BP2, SIGLEC10, SIRPB1, SLC11A1, SLC31A2, SLC43A2, SLC7A7, SMAP2, SNX10, SOD2, SPI1, SRGN, STX11, STXBP2, SULT1A1, TALDO1, TBXAS1, TCIRG1, TGFBI, THBS1, THEMIS2, TIMP1, TKT, TLR2, TMEM176B, TMSB10, TNFAIP2, TNFRSF1B, TNFSF13, TNFSF13B, TRAPPC5, TREM1, TSPO, TYMP, TYROBP, UBE2D1, UBXN11, UPP1, VASP, VCAN, VIM, VMP1, VSIR, WARS1, WAS, ZEB2, ZFAND5, ZNF385A, ZYX

Column: mmc5.xlsx-Table_S4-Unnamed_4
Genes (294): ABHD5, ABTB1, ACAP2, ACSL1, ACTB, ACTN1, ADSS2, AGTRAP, AIF1, ALOX5, ALOX5AP, ANP32A, ANXA1, ANXA3, AQP9, ARG1, ARPC1B, ARPC2, ARPC3, ARPC5, ARRB2, ASAH1, ATG16L2, ATP5F1E, ATP6V0B, ATP6V0C, ATP6V0D1, B4GALT5, BASP1, BCL2A1, BCL6, BEST1, BLOC1S1, BPI, BRI3, BST1, C19orf38, C1orf162, C5AR1, CAMP, CAP1, CAPG, CARD16, CCDC88B, CCL4L2, CCPG1, CD177, CD55, CDA, CDC42EP3, CDKN2D, CEACAM8, CEBPB, CEBPD, CFLAR, CFP, CHI3L1, CITED4, CKAP4, CKLF, CLEC12A, CLEC4E, CMTM2, COTL1, CPD, CPNE3, CPPED1, CRISP3, CSF3R, CSGALNACT2, CSTA, CTSS, CXCL8, CXCR2, CYBA, CYBB, CYP4F3, CYRIB, CYSTM1, DDX60L, DEFA3, DUSP1, EFHD2, EMB, EMP3, EVI2B, FBXL5, FCER1G, FCGR2A, FCGR3A, FCGR3B, FCN1, FGR, FKBP1A, FOLR3, FOS, FPR1, FRAT2, FTH1, FTL, FYB1, G0S2, G6PD, GABARAP, GCA, GK, GLIPR2, GLRX, GMFG, GNG10, GNG5, GPSM3, GYG1, H3-3A, H3-3B, HACD4, HCK, HCLS1, HEBP2, HERC5, HIF1A, HMGB2, ICAM3, IER3, IFI30, IFIT1, IFIT2, IFIT3, IFITM1, IFITM2, IFITM3, IFRD1, IGSF6, IL17RA, IL1B, IL1R2, IRAK3, ISG15, ISG20, ITGAM, ITGAX, ITM2B, IVNS1ABP, JAML, JDP2, KBTBD7, KDM6B, LAMTOR4, LCN2, LCP1, LCP2, LGALS3, LILRA5, LILRB2, LILRB3, LITAF, LRRK2, LSP1, LST1, LTA4H, LTF, LY96, LYN, LYZ, MAP1LC3B, MBOAT7, MCEMP1, MCL1, MEGF9, MMP8, MMP9, MNDA, MSRB1, MX1, MX2, MXD1, MYL6, MYO1F, NABP1, NADK, NAMPT, NCF1, NCF2, NCF4, NINJ1, NOP10, NQO2, NRBF2, NUP214, OAZ1, OGFRL1, ORM1, PADI4, PAK1, PFN1, PGD, PGLYRP1, PHACTR1, PHC2, PILRA, PIP4P2, PLAUR, PLBD1, PLEK, PLP2, PLSCR1, PPIF, PRAM1, PROK2, PRR13, PTGS2, PTPRE, PYCARD, PYGL, QPCT, R3HDM4, RAB11FIP1, RAB27A, RAB31, RAB5IF, RAE1, RALB, RBP7, RETN, RGL4, RGS2, RHOG, RILPL2, RIPOR2, RNASEK, RNASET2, RNF130, RNF144B, RNF149, RTN3, S100A11, S100A12, S100A4, S100A6, S100A8, S100A9, S100P, SAMSN1, SAT1, SDCBP, SEC14L1, SELL, SERPINB1, SH3BGRL3, SKAP2, SLA, SLC11A1, SLC16A3, SLC25A37, SMAP2, SMCHD1, SNX10, SOD2, SORL1, SPAG9, SPI1, SQOR, SRGN, STXBP2, SULT1A1, TALDO1, TFF3, THEMIS2, TIMP2, TKT, TMEM154, TMEM91, TNFAIP2, TNFRSF10C, TNFSF13B, TREM1, TRIB1, TSPO, TUBA4A, TXN, TYMP, TYROBP, UBE2B, UBE2D1, USP10, VASP, VMP1, VNN2, VSIR, WAS, XPO6, YPEL3, ZDHHC18, ZYX

Column: mmc5.xlsx-Table_S4-Unnamed_5
Genes (268): ACSM3, ADAM19, ADAM23, ADARB1, AEBP1, AFF3, ALOX5, ANKRD33B, AP1B1, APBB1IP, ARHGAP17, ARID1B, ARPP21, ATF7IP, ATP2A3, ATP6V1G1, ATP8A1, BACH2, BANK1, BCL11A, BCL7A, BIRC3, BLK, BLNK, BMP3, BTG1, BTK, CAMK1D, CAMK2D, CCDC112, CCDC191, CCDC69, CD19, CD22, CD24, CD37, CD38, CD52, CD53, CD55, CD72, CD74, CD79A, CD79B, CD83, CD9, CDC25B, CDCA7L, CDKN2D, CHLSN, CIITA, CLEC17A, CLEC2D, CLMB, CMTM7, CSK, CSNK1E, CXCR4, CXXC5, CYB561A3, CYBC1, CYFIP2, DDX54, DEPP1, DGKD, DOK3, DTX1, E2F5, EAF2, EBF1, EIF2AK3, ELL3, ERGIC1, ERP29, EZR, FADS3, FCER2, FCHO1, FCHSD2, FCMR, FCRL1, FCRL5, FCRLA, FGD2, FOXO1, FOXP1, GAB1, GAPT, GCSAM, GNG7, GPR18, H1-10, H1-2, H2AC6, H2BC12, HCK, HERPUD1, HIP1R, HLA-DMA, HLA-DMB, HLA-DOA, HLA-DOB, HLA-DPB1, HLA-DQA1, HLA-DQB1, HLA-DRA, HLA-DRB1, HMCES, HRK, HS3ST1, HSH2D, HVCN1, IFT57, IGLL1, IKZF1, IKZF2, IQSEC1, IRAG2, IRF4, IRF8, ISG20, JUND, KIAA0040, KLF2, KLHL14, KMO, LAMP5, LAPTM5, LAT2, LDLRAD4, LFNG, LHPP, LIMD2, LTB, LY86, LY9, LYN, MAP3K1, MCTP2, MDM4, MEF2C, MKNK2, MME, MS4A1, MSI2, MTMR1, MTPN, MTSS1, MYB, MYO1C, MZB1, NCF1, NCOA3, NEIL1, NFKBID, NGLY1, NIBAN3, NSMCE1, OGFRL1, OPN3, ORAI2, P2RX5, PARP1, PARP15, PAX5, PCDH9, PHACTR1, PIK3AP1, PIP5K1B, PLCG2, PLCL2, PLD4, PLEKHA2, PLEKHG1, PNISR, POLM, POU2AF1, POU2F2, PPM1K, PPP1R14A, PPP2R3B, PRKCB, PTMA, PTPN6, PTPRCAP, QRSL1, RAB30, RAG1, RAG2, RALGPS2, RAPGEF5, RASGRP2, RB1, RBM38, RCSD1, REXO2, RGS16, RGS19, RHBDF2, RHOH, RIC1, RIPOR1, RIPOR2, RNF41, RNGTT, RUBCNL, S1PR4, SEPTIN6, SIT1, SLC9A7, SMAD1, SMCHD1, SMIM14, SNX2, SNX29, SOX4, SP100, SP110, SP140, SPIB, SPINT2, SSBP2, STIM2, STMN1, STRBP, STX7, SWAP70, SYK, SYVN1, TAGAP, TAPT1, TBC1D1, TBC1D10C, TCF3, TCF4, TCL1A, TIFA, TLE1, TLE5, TMEM131L, TMEM243, TNFRSF13C, TP53INP1, TPD52, TRABD, TRIM22, TRIM38, TSPAN13, TTC7A, TTN, UBE2J1, UCP2, UHRF2, USP9Y, UVRAG, VPREB1, VPREB3, WASF1, WASHC4, WDFY4, YBX3, YPEL3, YPEL5, YWHAZ, ZCCHC7, ZEB2, ZNF107, ZNF296
